Gene lists read by software from the paper's tables and supplementary files (Rummagene). Names were converted to human gene symbols, whatever the organism studied; row order is not kept.

Genes (6): GAPDH MMP3 MMP14 MMP9 MMP12 MMP13
Column: ar1502.nxml--Gene
Caption: at day 7 may result in high concentrations of MMPs in synovium. Levels of MMP-**3**  Effect of IL-13 on MMP mRNA levels in synovium of mice with ICAMMP-3MMP-9MMP-12MMP-13MMP-14

Genes (5): MMP13 MMP14 MMP12 MMP9 MMP3
Column: ar1502.nxml--Unnamed_0
Caption: at day 7 may result in high concentrations of MMPs in synovium. Levels of MMP-**3**  Effect of IL-13 on MMP mRNA levels in synovium of mice with ICAMMP-3MMP-9MMP-12MMP-13MMP-14

Paper: PMC1065337
